Paper: PMC7574280
Source: Rummagene, which extracts columns of genes from supplementary tables. Genes are given as human symbols even where the study used another organism, and not in the table's order.

Column: 12864_2020_7018_MOESM4_ESM.xlsx-Sheet1-Unnamed_1
Caption: Additional file 4: Table S4. List of Mitochondrial protein genes derived from Mitocarta in cattle
Genes (1047): MRM1 RAB35 ACSM3 TIMM9 AIFM1 DNLZ MTFP1 COXFA4 EXOG MRPL40 OBSCN NDUFS2 SDHC MT-CO3 COQ3 HEBP1 GSR SLC25A16 ATP5PO RMDN1 LETMD1 ISOC2 ALKBH3 COX19 PINK1 RHOT2 CKMT1B LARS2 MRPL50 LYRM7 PNPLA8 ACSL6 TOMM22 MRPS12 ASAH2 MTRF1L MT-ND4 THG1L CLPB AUH RDH11 MFF LRPPRC MRPL45 IDI1 ELAC2 MUTYH ATPAF2 ECI1 PXMP4 MPC1L CCDC127 ATP5MC3 IDH3B PCCB FAHD2A ABHD10 NDUFS1 AKR7A2 ABCB9 FKBP8 ABCF2 SLC25A31 PNPT1 SLC25A1 MTPAP ATXN2 MRPL51 SLC25A42 SSBP1 SLC25A26 NDUFAF1 FUNDC1 BCS1L SLC25A19 AK2 TSPO TIMCC COMTD1 QTRT1 ACADS IDH3G PDK3 MLH1 TRUB2 MPST AGXT MPV17L2 OXLD1 ATP5MG CMPK2 PDHA2 TRMT10C DCAKD POLRMT PTRH1 ATAD3A PRSS35 SLC25A17 ABCB7 PTRH2 ALDH2 MRPL10 STOM NT5DC2 MIPEP PSMA6 MSRA DLST PGS1 DBI SOD1 GOT2 UQCRQ MIMS1 ALDH7A1 SPR NDUFA1 VDAC1 COX7A2 SLC25A27 ALDH9A1 RPS15A PTGES2 MT-ND1 MRPS5 FPGS CYP24A1 LONP1 AKAP1 DUS2 NUDT9 SHMT2 ECHDC2 SCO2 SDHAF2 ADCK1 COA8 MICU2 LIPT1 CEP89 SLC25A29 ABCA13 METTL8 YME1L1 CHCHD4 HSD17B4 PMPCB GSTZ1 SLC25A48 GLDC MRPS24 PRORP DECR1 SFXN5 MRPS6 ME3 COX10 MMADHC PPTC7 SLC25A14 ACSS3 METAP1D MRPS28 NBR1 MTFMT POLG NDUFA2 NFS1 NEU4 APOO ABCB10 SQOR SERAC1 MCUR1 ECHDC1 CRY1 ATP5F1B GRHPR HIBADH MRPL36 SLC16A7 PNPO L2HGDH SIRT5 CA5A CISD2 WARS2 THNSL1 CA5B TTC19 PIF1 TSTD3P LIAS MRPS22 TUFM BOLA1 COX6A1 METTL17 DMAC2L MRPS35 SHMT1 MT-CO1 PGAM5 CPS1 HINT1 MRPL47 TRMT11 OPA3 MRPL11 MARS2 STARD7 MRPL17 MGARP BAK1 TXNDC12 FH BID XPNPEP3 NDUFV2 UQCRFS1 HSPE1 MRPL52 CYB5A ACADL COX7C MT-ATP6 OSBPL1A FARS2 MIX23 MRPS15 PDK2 MPV17 ATP5PD PARS2 CPT1C SCP2 GATC ME2 SUOX DHRS1 BDH1 LDHD FOXRED1 CDC25C SNAP29 MT-ND6 SARS2 MTHFD1L MTHFS GLUD1 PUS1 PRELID2 SPATA19 MT-CYB HSPA9 DLAT NDUFV3 COX20 TFB1M MGST1 MRPL44 SLC25A33 SDSL LETM1 BCL2L1 REXO2 ALDH6A1 MTIF3 PI4KA BCL2L2 SLC16A1 ATP5PF PISD MGME1 PLGRKT ALDH3A2 AGXT2 PRELID1 HSPD1 ALDH1B1 PRDX2 TSTD1 SARDH NDUFB10 SLC30A6 TXN2 TOMM40 RPIA ACSF3 SLC25A3 AGR2 LACTB2 MTIF2 HSPB7 CHCHD1 CCDC51 NDUFS5 DNAJC19 MMACHC RPL10A MRPS17 NUDT13 ACSS1 NDUFA9 NDUFB5 NCOA4 CPT1A RPL35A SLC25A23 MTHFD1 CYP11A1 DHRS4 D2HGDH CMC4 PICK1 POLG2 NDUFB9 GPT2 UQCRH GDAP1 ARG2 TOMM5 ACLY MRPL28 NME4 GATM HCCS NADK2 APOOL PDHB COX4I2 FASTKD1 SFXN4 RMDN3 ABCD1 COQ10B CYB5B FASTK MT-CO2 CAT ACACB CBR3 SLC22A4 GPD2 CRLS1 NIPSNAP2 HINT3 BNIP3L LACTB ALDH4A1 CMC2 MOCS1 PANK2 SCCPDH GCAT GTPBP10 VWA8 BCL2L13 RHOT1 ABCD3 TIMMDC1 MRPL39 SETD9 IDH3A TIMM17B ALAS1 NME3 SAMM50 DIABLO RNASEH1 C1QBP GK NFU1 ACOT13 TFB2M CRAT NDUFB7 DNM1L AK3 EFHD1 GUF1 SPATA20 COQ5 DTYMK NAGS GFER PARK7 HARS2 MGST3 ACAD11 ACAA2 HSDL1 AIFM2 MRPL53 TRIT1 ATP5MC2 NDUFAF2 MRPS18C PAICS COX7A2L MMUT HMGCL TIMM13 NNT PTCD3 FKBP10 EEFSEC COX6A2 TOMM20 DBT COQ2 ATP5F1E DUT CYB5R3 GNG5 STOML1 UQCR11 MRPL16 OSGEPL1 PEX11B MECR PABPC5 PITRM1 ECHDC3 NDUFA12 CHPT1 METTL5 HK1 COX7A1 SLC25A11 ACSF2 NDUFS3 GSTK1 LAMC1 SUGCT RCN2 CHCHD3 MSRB2 SLC25A46 SLC25A43 SLC25A53 GFM2 NUDT6 ATP5F1C CYC1 MRPL30 NDUFC2 MRPS26 SLC25A45 COQ10A RMND1 NT5C DNAJC15 NIT1 RDH13 FDX2 TST NDUFB11 MUL1 MRPL1 MRPS10 UQCRB TIMM10 HDHD3 ARL2 CISD1 TMEM126B HSCB MRS2 PDK4 ALKBH1 SLC37A4 OTC GCSH NTHL1 COQ4 HTATIP2 KMO CBR4 ARF5 SLC25A22 PRDX5 NDUFB2 NSUN3 PPIF SECISBP2 BCL2 PRDX4 NME6 NDUFAF5 ACACA SLC25A5 KARS1 MPV17L ACAD10 FASTKD2 NDUFA7 MRPS7 ACSM5 COX6B1 COX16 NDUFAF7 UQCRC2 AMACR MRPS21 ACO1 SLC25A32 MTCH1 MDH2 SFXN1 SDHB CHCHD6 ALDH5A1 ENDOG MT-ND3 TKT GLS ABCB6 MT-ND2 EHHADH NDUFS6 ROMO1 NARS2 UQCRC1 HIGD1A TMEM205 SLC25A47 BOLA3 MRPL22 FAM185A FLAD1 MTRF1 ADCK5 OXNAD1 ISCA2 ACAD8 AKAP10 GLRX2 MRPS23 NUBPL FDPS DNAJC30 DAP3 SLC25A41 PDSS2 CPT2 TUBB3 MRPS25 MRPL55 RAB32 HOGA1 NDUFA3 MRPS14 NUDT2 MRPL34 MRPL13 TRMT1 FXN SLC25A4 NDUFA5 FASTKD3 SLC25A44 COX5A HSDL2 BNIP3 MCEE ACCS TRIAP1 DNAJC11 NDUFAF3 IARS2 COA1 PTS MFN1 PREPL HDHD5 ATP5IF1 RBFA CKMT2 TMEM70 MRPL37 MRPS31 OCIAD1 MTFR1L MRPL2 TMEM177 MRPS33 PPM1K LYRM9 DNAJC4 MIEF1 MDH1 NDUFA11 SND1 NCEH1 TXNRD1 MRPS30 CS HIGD2A DHRS7B ATP5ME MRPL23 COX11 TFAM AFG3L2 LAP3 ALAS2 PUSL1 GFM1 OAT SFXN2 VARS2 PCCA PPWD1 TRNT1 MRPL57 SUCLG2 CISD3 HMBS SDHAF1 PC ACSL1 ACAA1 KGD4 P4HB STAR NOA1 MRPL20 SFXN3 COMT NLRX1 SUPV3L1 OGDH ALDH18A1 VDAC3 GCDH HAO2 FDXR FASTKD4 NDUFB6 COASY ECI2 MPC1 ATP5MF DMPK QRSL1 RPS14 LYPLA1 EMC2 CASP8 NT5M SLC25A12 AARS2 TIMM22 PPA2 TSFM SLC25A13 SPRYD4 PHYH NDUFA13 CYP27A1 LONP2 NIT2 MMAB IVD DNAJA3 SLC25A38 ACYP2 MRPL21 COX17 MCU UQCR10 CLYBL NDUFC1 MRPL24 HEMK1 ACADSB ACOT7 GRSF1 ACOX1 DELE1 EARS2 MCCC1 MRPL49 DHX30 MRPL38 TOMM6 PTPMT1 METTL15 IMMP1L TXNRD2 TEFM MICU1 SIRT3 BLTP2 MAVS LYPLAL1 MTX1 SLC25A36 ETFA NUDT5 BCKDHA OCIAD2 PDHA1 ACAT1 NDUFA6 MRPS27 MRPL9 SLC25A15 GLOD4 SPG7 GRPEL1 NDUFB8 GHITM MRPL54 COX6B2 RDH14 AURKAIP1 OGDHL DHCR24 CYCS AMT RARS2 MTHFD2L SLC25A25 CLPP NGRN ACP6 MFN2 CYP27B1 MRPS16 PTPN4 MTO1 PRDX6 OGG1 VDAC2 HSD17B8 MT-ND4L SLIRP MRPL35 ETFB PDP1 ALKBH7 FIS1 GADD45GIP1 SLC25A34 GSTO1 SLC25A51 SLC25A21 NDUFB4 ARMC10 TMBIM4 ATP5F1A ALDH1L2 KIF1B SLC25A35 SUCLG1 MCCC2 NDUFS8 PMPCA PYCR1 FHIT ACOT9 TOMM7 CCDC90B PPOX TYSND1 ADCK2 SUCLA2 CROT BAX ECH1 AGK DARS2 TK2 UCP1 IDH2 DUSP26 TIMM8B GRPEL2 BCKDK SOD2 MRPL27 AGPAT5 MRPL41 COX4I1 SLC16A11 NDUFAB1 TCHP PHB1 SLC25A30 MIMS2 TMEM126A NDUFA10 MTFR1 HADHB AADAT MRPL42 TMEM14C TARS2 IDH1 OXA1L PDP2 ISCA1 FTMT CLIC4 COQ6 MRPS9 OPA1 STOML2 HTRA2 MRPL19 ATP5F1D ATAD1 TOMM34 SERHL2 MCRIP2 MPC2 FASN RPL34 CRYZ MRPS11 RTN4IP1 TRMU PAM16 SDHA MRPL18 RARS1 FUNDC2 CPOX ABHD11 ANGEL2 CCT7 PACSIN2 MTX2 AFG1L MRPS18A TIMM17A CHDH SCO1 NDUFS7 ABAT OXCT1 TOMM40L ATP5MC1 TIMM21 RAB24 PTGR3 NT5DC3 HADH SDHD YARS2 CPT1B LYRM2 GOLPH3 ECSIT MRPL33 CLPX ACOX3 PDE12 TARS1 SLC25A6 ETHE1 THEM4 ISCU ABCA9 SLC25A10 HAGH NDUFB1 RPUSD4 MRPS18B DMGDH FAHD1 TIMM8A ACSL4 ATP10D RPUSD3 GLYAT AGMAT NDUFAF4 NDUFAF6 TMLHE BLOC1S1 MALSU1 MRPS2 MRPL48 PXMP2 ACAD9 MTCP1 TMEM65 TMEM186 ALDH1L1 DMAC2 STX17 HSD17B10 ACO2 MRPL46 ATP5PB DCXR MTCH2 NIF3L1 TMEM143 UCP2 TIMM50 PDK1 ACADVL MAOA CMC1 CHCHD2 AASS MRPL15 FABP1 YBEY MTG1 GUK1 IBA57 COX15 NDUFV1 NDUFB3 TCAIM PDHX TIMM10B MTG2 GLRX5 PKLR COX7B HMGCS2 PTCD2 PYURF ETFDH MRPL4 SYNJ2BP PYCR2 TACO1 OXSM TOP3A COA3 PDPR CHCHD10 AK4 TMEM11 CARS2 LYRM4 NDUFS4 IMMT NDUFA8 PDF ACADM FECH ME1 GTPBP3 NSUN4 PCK2 TRAP1 PSTK SPTLC2 COQ7 NIPSNAP3A UNG MAOB TPI1 TIMM44 PRDX3 RECQL4 ATP5MK HINT2 SLC25A20 COX14 AHCYL1 ATIC HADHA HK2 PRODH2 DNAJC28 RFK DLD PRXL2A COQ9 CHCHD7 MRPL14 SDR39U1 RSAD1 PARL MT-ND5 OMA1 MCAT LDHB SLC30A9 ECHS1 SLC25A39 EPHX2 NIPSNAP1 FTH1 PDSS1 GPI TIMM23 COX5B TAMM41 GPAM MLYCD RPS18 OXR1 COA5 BCAT2 PLPBP ACSM1 APEX2 MACROD1 FAM162A SLC25A28 AKR1B10 SIRT4 ATPAF1 SMDT1 DHTKD1 ABCB8 MRPL32 ACOT2 IDE LIPT2 LYRM1 GAPDH QDPR CYB5R2 AIFM3 MRPS34 UCP3 KRT5 MRPL3 NUCB2 NUDT8 DDX28 GLYCTK PHB2 ADHFE1 MT-ATP8 NUDT19 NLN BAD GLS2 POLDIP2 ERAL1 DGUOK DDAH1 MTHFD2 DNA2

Column: 12864_2020_7018_MOESM9_ESM.xlsx-Sheet1-Unnamed_1
Caption: co-expression network constructed based on the affinity matrix from genes correlated in expression > |0.**9**  Additional file 9: Table S7. List of non-mitochondrial protein (Non-MP) genes clustering with the mitochondrial protein genes in cluster I (NuMP-MtMP cluster) in the Main Cows
Genes (494): SH3RF2 KLHL38 LCMT1 LRRC10 PDE3A ZNF106 MN1 GMPR RYR1 TXLNB MBNL1 TRPT1 KLHL40 SPAG7 MYOM2 MB RCHY1 TCEA3 VLDLR STAC3 AK1 AMZ2 RAD52 AGL ARMC8 USP28 COPS5 SMTNL1 USP13 DRAP1 BLZF1 MYO18B SAR1B PAIP2B ASB14 PDCD5 LMOD3 LRRC30 HRC FHL1 CTDNEP1 YIPF7 TCEANC WBP11 PHKA1 PPP3CB CDK5RAP1 UBE2G1 PSMA2 FITM1 ASB10 MLF1 TMEM38A ITGB1BP2 MRPL58 MYF6 ANO2 SORBS2 SCN5A KCNN3 CLIP1 AMPD1 CACNA2D1 PHKG1 UCKL1 MAP3K20 UBE3A FAM114A2 LRRC39 ETFRF1 PPP1R3A KPNA3 PDLIM3 CUL3 PSMC3 ALDOA ALKBH5 RAPSN SRPK3 PRKAB2 METTL21C NAP1L4 TACC2 PSMC6 FBP2 ADCY5 DCAF6 ARIH2 SYNPO COQ8A PACSIN3 DDIT4L GYS1 PPP3CC PROB1 UBXN2A SH3KBP1 MYOT KPNA4 MYLK3 PKIA MYZAP CASQ1 PPP1R27 FNDC5 CWC15 SLAIN2 DYRK1B USP47 SLC8A1 PKP2 FAF1 CAPN3 TRIM55 RNF207 MYBPC3 RAD23B XIRP1 ANKRD2 ZFAND6 ZFP91 SNTA1 ELOC MYH7 UBAC1 TEAD1 MRM3 DCUN1D1 HJV MYH4 CCDC43 STUB1 CTNNA3 MYLK2 ANKRD23 PSMB4 PPM1L SPTB RANGRF TRIM63 PSMA5 MAFA MYH2 CAVIN4 SPEG RAD9B PGAM2 DNAJC2 PPM1A PSMD2 SSB MAP2K6 EYA4 SGCD PPM1B HCFC1R1 MYOD1 TMEM161A CLCN1 RHOQ TCAP CEP85 B3GALT2 BANF1 POPDC2 DCUN1D2 CA14 FSD2 TNNI1 SMTNL2 CORIN MSTN MYBPC1 JSRP1 PSME4 PDE4C TMOD4 AARSD1 BOLL HIF1AN TNNT3 PLCD4 PFKM DPY30 TNNI3 MYO18A FBXO32 MAPK12 COPS4 UBE2D1 KCNJ11 SCN4A POLR2J ECPAS ALPK2 NAA30 HSPB6 UTP11 HSF1 SMIM19 LRRC14B PPP1R3C UBR3 NRDC TOMM70 RAB12 HHATL ANO5 TNNC1 USP2 HSPB3 BTBD1 CORO6 PIN4 CYB5R1 BMP5 UBR2 BEST3 DHRS7C MYH3 POPDC1 MYL1 PSMC1 VBP1 RPL3L FKBP3 ACTA1 ACTC1 CAMK2D INO80C PSMD12 AK6 MTLN MYH1 ADCY2 LMOD2 MYH7B PYGM MEMO1 CUL2 EIF1 ATG4A FYTTD1 FHL3 SCMH1 SEMA6C CDC37L1 TTN ADPRHL1 HACD1 CRYAB NEB SH3BGR VGLL2 KLHL23 MYL2 AIMP1 NEBL SUGT1 CUTC ANAPC15 TMCC1 ZNF358 UNC45B RTN2 CAPZA2 THAP11 MSS51 ASB5 USP25 HSPB2 TNNT1 CAV3 PSMA3 PPP2R3A ART1 ASB15 WWP1 ACTN2 RPP30 HIKESHI PSMD13 SGCB PFKFB4 ACTN3 TPM2 NRAP TRIM7 MYL3 SYNPO2 RABGGTA SSPN FHL2 NAA50 LDHA LRRC28 KCNJ8 MYPN ZFAND5 UQCC2 NAA20 ANAPC16 PAIP1 ASB16 SGCG PRKAA2 MAPK6 TSG101 FEM1A FLNC PSMD7 EPM2A MYOM1 ABRA NPEPL1 PSMD11 FBXO40 PCMT1 PDZD9 ENY2 KLHL24 ANK1 TECRL POLB ADSL E2F6 TMEM182 SERPINB2 SLC2A4 DVL1 PHKB MYL11 RNF14 LRRC2 EIF2A CFL2 PLN OSER1 CHRNA10 ABCE1 PLPP7 TPT1 CNBP PFDN4 PARVB TMOD1 TUBA8 TNNI2 CCNG1 FXR2 ART3 PSMB5 CDC34 TRIM54 CSDE1 MYADML2 CAP2 CLGN TMEM38B ATF4 PRKACA LMCD1 MYOZ1 TNNC2 SYNM TNNT2 GYG1 KBTBD12 TTC1 KLHL33 PKM KEAP1 PERM1 CAND2 KLHL31 SMPX PGM1 ATP2A1 NEDD8 ABCC9 INCA1 PDRG1 PTP4A3 BTC LSMEM1 RBM20 ZNF672 THAP9 ALPK3 NT5C1A SGCA PDLIM5 CUL5 YBX3 TNPO3 ARIH1 PFDN1 CCDC59 DENR LDB3 PTP4A2 MTUS1 COPS3 FARSB CTCFL CUL1 RWDD1 GKAP1 CSRP3 PHPT1 BIN1 DES EEF1A2 FBXO31 NPLOC4 CA3 CACNG1 FXR1 CACNB1 KCNA7 CKM IPO13 SYNC CASQ2 PLAAT1 KCNQ4 PSMC5 XIRP2 VAPA ATP1B4 RHOBTB1 NTPCR ADSS1 NSFL1C PIGC GPR157 GLRX3 STRADB EMG1 FAM174A APOBEC2 OPTN RAPGEF1 RRP36 RAD23A ARFGAP2 CDNF ZYG11B MAF1 UBALD1 P2RX6 RBM24 EDA2R NOL3 CCDC141 ENTREP1 EMC6 CMYA5 GPR22 FIBP ENO3 UBE2B SLC29A2 ASB12 SRF CARM1 RYR2 UQCC1 MYOZ2 ATP2A2 PLAA CHRNA1 COPS8 OLA1 RILPL1 EIF3J PSMC2 SMCO1 ASB2 RRAGD UBQLN2 PCBP1 PNRC1 SMYD1 MYOG KLHL41 ATP1A4 TPM3 EIF2S2 NEXN HSPB8 JPH1 YTHDF1 SCHIP1

Column: 12864_2020_7018_MOESM5_ESM.xlsx-Sheet1-Unnamed_1
Caption: Additional file 5: Table S5. List of Mitochondrial protein genes derived from Mitocarta in Sheep
Genes (820): NDUFS7 TRIAP1 NDUFAF1 CROT NT5DC3 SLC25A11 IDH3A MPV17L BID MUTYH SUGCT AGPAT5 SPG7 MRPS33 UNG TIMM50 HIGD2A MRPS10 ABCD2 HADH SHMT1 MCUR1 OMA1 PDK3 MRPL16 RCN2 SFXN2 SLC25A35 ALDH2 DNM1L MRPL30 STOM GADD45GIP1 NUDT2 SLC25A22 NDUFA12 HARS2 SDHAF1 ELAC2 ABCF2 MTPAP MRPL47 DAP3 MAOA SLC25A15 NSUN4 OSBPL1A PCCA BCKDHA ARF5 HIBADH FDX2 MRPL14 PTCD1 PPWD1 SLC25A23 MCEE OGDHL TAMM41 CLPX NADK2 HTRA2 HSCB MTCP1 APEX2 ACO1 MTX1 MRPL17 NDUFAF3 MTG1 PRORP MSRA AIFM1 OGDH FBXL4 NDUFAF6 PYURF TIMM17B DUS2 RMDN3 MRPS15 TPI1 MRPL34 SLC25A34 ATAD1 TCIRG1 ABHD10 CKMT2 BDH1 ERAL1 ALDH1L1 PRXL2A TTC19 NARS2 IARS2 MLH1 SEPTIN4 DARS2 ACAA2 CHCHD3 ALDH3A2 ATP5MC3 NDUFA9 SLC25A19 HIBCH TMEM126B NUDT13 ECH1 CHCHD7 TRNT1 HTATIP2 WDR81 NUDT19 SPTLC2 FUNDC2 POLG ATP5MC1 TIMM44 ACOX3 ACSF3 NDUFA6 AGMAT MRPS16 NLRX1 NDUFA7 MRPL1 LETM1 C1QBP MRRF MTRF1L UCP3 XPNPEP3 PPA2 PDHX AUH CA5A MPC2 FH METAP1D SLC25A51 STARD7 SLC25A27 NDUFS3 PDK4 MRPL10 KRT5 GPT2 GDAP1 DUSP26 MRPL2 SLC25A44 GLS SUOX CMC2 SLC25A45 CHCHD5 COQ9 SDSL AFG3L2 NDUFA10 RMDN1 ECHDC1 DCAKD SLC25A48 VDAC1 PSMA6 BAX MRPL13 ACOT9 HINT2 MRPL32 MICU1 PARS2 RPS15A MRPL55 CCDC127 HSD17B4 ACSL1 SCP2 ECSIT HEMK1 NDUFA3 SSBP1 SQOR DNAJC28 PARL ADCK2 MRPL48 IDH3B SLC25A32 FAM162A ACACA RECQL4 SOD1 AKAP1 DLST AFG1L YARS2 SLC30A9 PUS1 TCHP MRPL24 ATP5PD QDPR GATM SUPV3L1 RNASEH1 IDE ACAA1 ABAT POLDIP2 NDUFB11 CHPT1 NDUFB5 ABCB8 MMADHC CPS1 OXNAD1 MRPS21 GLRX2 AGR2 NIPSNAP2 GLS2 CBR3 MARS2 RAB24 SLC25A43 ME3 NT5DC2 ATP5F1A IDH3G SLC25A31 FAM185A SDHAF2 ECHS1 ATXN2 STOML2 ACAD9 ACSF2 GSTZ1 TIMM8A TARS1 KGD4 CCDC90B STOML1 DNAJC4 SHMT2 MRPL3 ECI2 MRPL15 SLC25A3 NBR1 NIF3L1 BPHL TOMM22 TIMM8B DIABLO TMEM126A PRELID1 PLGRKT CYB5A AASS ACCS MRPS34 PYCR1 PREPL PTRH2 PHYH NT5C MGST1 TRUB2 MRPL28 TIMM10 YME1L1 AURKAIP1 MIEF1 MGST3 LAMC1 MRPS18A CASP8 PARK7 AK2 NDUFS1 SLC22A4 METTL17 PRSS35 ATP5F1D DGUOK CPT2 ETFDH TRIT1 NDUFA8 NCEH1 ACSS1 CRYZ MIMS2 BAK1 ECI1 MRPS22 DHRS7B LDHB HSDL2 SLC25A38 MCU NDUFS4 MTFR1L DMAC2L HOGA1 COASY GUF1 NUDT9 DMGDH SLC25A13 BOLA1 LYRM9 PKLR ATP5MG MCCC1 TRMT61B FOXRED1 RARS1 ME2 MTFMT MMAB ABHD11 PPTC7 TSTD3P ACAD8 FASTKD3 SLC16A1 NDUFAF5 ADHFE1 TARS2 MLYCD TYSND1 CA5B OCIAD1 CMPK2 SFXN1 TSFM LETMD1 GHITM BAD SLC25A39 MTHFD1L SLC25A46 CKMT1A NMNAT3 SFXN3 NSUN3 ECHDC3 ATP5F1B HSD17B10 PET100 METTL8 IVD DDAH1 CLPB PITRM1 FAHD2A MRPL9 PRDX2 MTFP1 MPV17 ABCB7 HADHA AMT SLC25A24 SPRYD4 COQ10B PMAIP1 TOP3A HADHB MTIF3 EARS2 ACAD10 LONP1 SLC25A33 COQ4 OXA1L COX5A RPS18 MRPL38 ACADS GPD2 NDUFB1 STX17 MRPL19 SERHL2 NDUFV1 UCP1 AGXT2 NDUFA2 HEBP1 ATP5PO RPS14 LARS2 NTHL1 YBEY SIRT5 AGK ROMO1 PLPBP MTIF2 COQ3 SLC25A4 MTX2 MPST HSPD1 MRM1 DNAJC11 MRPL51 MFN2 OAT ENDOG FIS1 HK2 AKAP10 BLTP2 TEFM RHOT1 PPM1K ADCK5 STAR TIMMDC1 ISOC2 NDUFB6 GPI SOD2 MDH2 NDUFB4 MRPS31 SIRT3 SFXN5 LYPLAL1 APOOL MRPL45 COQ6 FXN PRELID2 CHCHD1 DHX30 FABP1 AK3 GRSF1 APOO ETHE1 ACSL6 MRPS14 AARS2 ALDH5A1 ALKBH7 TRMT11 MRPS5 QTRT1 AHCYL1 ALKBH1 OXSM SLC25A14 TOMM40L P4HB SLC25A10 TSPO ARL2 SDHA UCP2 FASN FDXR RBFA FPGS LETM2 COA8 ADCK1 RHOT2 TIMM17A CLIC4 NUDT5 DELE1 SPATA19 NAGS CPT1A IDH1 PTGES2 MRPS18B RTN4IP1 RPIA SUCLG1 MFF VDAC3 MTFR1 ATAD3A NLN NGRN L2HGDH VDAC2 MCAT MRPL50 TMLHE ACAD11 MRPL52 EFHD1 NUBPL TIMM10B OGG1 CPT1C ALAS2 HMGCL OPA1 BNIP3L PNPT1 SYNJ2BP NDUFB3 SETD9 FASTKD2 GCDH MRPL42 ACSL4 ALDH1L2 MRPL37 ACADSB MRPS9 HAO2 SLC25A28 PDHA1 LIPT1 REXO2 MRPL11 MTCH2 ACSM5 TDRKH PDHB IMMP1L UQCRH SUCLG2 PC ATP5PB LDHAL6B PTGR3 FUNDC1 GOT2 MOCS1 SPATA20 RSAD1 PTCD3 HAGH ALDH9A1 VARS2 NDUFB9 PNPLA8 PCCB MRPL49 MRPS35 MRPL53 LIAS FTH1 SPR DHRS1 ACACB SLC25A12 METTL15 IMMT ACOT7 ANGEL2 SLC25A30 ABCB6 MTG2 DECR1 MRPS27 GSTK1 ME1 VWA8 WARS2 MECR PDP1 PABPC5 FDX1 GRHPR MTHFD1 DNA2 CRY1 ARMC10 PRDX3 ATP5PF NUDT6 MRPL46 ALAS1 SUCLA2 IDH2 SLC25A20 BLOC1S1 MTO1 GLYCTK SAMM50 PDK2 ABCD3 PUSL1 ATP10D OCIAD2 NDUFV3 MRPL44 SFXN4 TIMM21 NNT ACADVL MTHFD2L GPAM SDHC ALKBH3 NME6 ABCB9 MAOB COXFA4 MRPL27 PAICS MGME1 ACLY THG1L GTPBP3 HMBS CRAT TRAP1 NDUFA11 MAVS MRPS30 MRPS18C MIMS1 FLAD1 MTHFD2 MRPS25 MRPS2 ACAT1 RPUSD4 ALDH6A1 LONP2 MRPS23 HINT3 PPOX CCT7 METTL5 DCXR NDUFB2 NDUFB7 NDUFC2 LDHD PRODH2 NCOA4 OXR1 OSGEPL1 KARS1 CHCHD4 ABCB10 NOA1 RDH13 NFS1 OXLD1 MMUT CEP89 PTPN4 BCAT2 ACO2 FASTKD1 NDUFS5 MRPL22 MALSU1 TIMCC TXNRD1 PMPCA SIRT4 EHHADH CLPP MRS2 GLUD1 ACSS3 DMPK TOMM34 OXCT1 FASTKD4 TFB2M HSDL1 LYRM1 GRPEL2 PTRH1 TCAIM BCL2L1 MFN1 MMACHC MSRB3 MRPS7 TOMM40 CPOX PRDX5 NIPSNAP1 GLRX5 ARG2 PDSS1 DLD TSTD1 ACSM1 PHB1 TKT MPV17L2 GRPEL1 COQ7 RPL34 HSPA9 CAT MGARP SLIRP TRMT10C RMND1 DMAC2 FKBP10 MRPS12 PDSS2 CCDC51 IBA57 ACP6 SERAC1 BCKDK GLDC GTPBP10 EXOG SLC25A26 ATIC CDC25C COX15 LRPPRC GCAT NDUFB8 TST ALDH18A1 BOLA3 SLC25A25 PTCD2 PACSIN2 MRPS11 HK1 TMEM11 CYP11A1 MCCC2 GAPDH PDF LYRM2 RPUSD3 ALDH7A1 NDUFAF4 MRPL20 LAP3 GFM2 TMEM143 PMPCB NDUFB10 ASAH2 RARS2 MDH1 NUCB2 MRPL39 PTPMT1 DHCR24 MICU2 GATC NIT2 NIPSNAP3A PDK1 SLC25A29 TXN2 SLC37A4 TOMM5 PEX11B LYPLA1 CS SLC25A17 DLAT GK PNPO COQ5 AKR7A2 AIFM2 PRDX6 QRSL1 MIX23 ATP5MC2 DBI HIGD1A RDH11 SLC25A21 OTC KMO CHDH AMACR EPHX2 ACOX1 NDUFS2 NDUFAF7 FTMT SLC16A7 LACTB SLC30A6 POLG2 CPT1B MTRF1 SECISBP2 SCCPDH TUFM HMGCS2 CARS2 ACSM3 MRPL4 SLC25A53 GFM1 PCBD2 HDHD3 MRPL18 KIF1B MRPS24 PDP2 TFB1M LACTB2 SND1 TIMM9
